Paper: PMC11515215
Gene lists read by software from the paper's tables and supplementary files (Rummagene). Names were converted to human gene symbols, whatever the organism studied; row order is not kept.

Column: 12890_2024_Article_3357.nxml-Table_1-Gene-id
Genes (16): CAMP DCAF4 DEFA1 DEFA1B DEFA4 ELANE HP HSPA1B LCN2 LGALS9B LGALS9C LTF MAP3K7CL RPSA2 SIGLEC14 ZNF683
